Paper: PMC9434001
Gene lists read by software from the paper's tables and supplementary files (Rummagene). Names were converted to human gene symbols, whatever the organism studied; row order is not kept.

Column: Table_5.XLSX-Sheet1-MEGF6
Caption: = 202, Supplementary Table 4, and hypomethylated and downregulated gene group (n = 22, **Supplementary Table 5**)  Click here for additional data file
Genes (21): ZNF366, EPHX4, FBXO9, TUBB2A, H4C13, COX17, NPPC, CACNA1E, POLN, NPPB, SPINK2, TRAK2, SIL1, TENT5C, SLC16A10, SCTR, MATN1, EBF1, DIS3L2, CLCN2, LYRM7

Column: Table_4.XLSX-Sheet1-ZBTB7B
Caption: (n = 18, Supplementary Table 3), hypomethylated and upregulated gene group (n = 202, **Supplementary Table 4**)  Click here for additional data file
Genes (198): CSRNP1, H6PD, MAPKAPK3, S100A4, SH3BGRL3, SEMA4A, PFKFB4, CD14, H1-10, ATP6V0B, FAM53C, MYD88, YIPF3, TRIM62, UBXN11, KIAA0232, SYTL3, SLC11A1, ARHGEF2, ARHGAP26, HAVCR2, KCNAB2, FOSL2, TBC1D1, ZBTB48, HCLS1, ATG7, MTX1, VPS72, NCF2, SH3BP5L, DDX41, MTF1, SH3TC1, ELAPOR1, TNFRSF9, KIAA0040, MAD2L2, MAML3, SKIC2, ACAP3, SLC49A4, CPT2, PSD4, JARID2, HLA-C, RERE, EFHD2, NEU1, PLXND1, ACP6, UBR4, ARAP3, DGKG, FCER1G, SLC25A20, ARG1, TBC1D14, GNAI2, PPM1M, AMPD2, KDM1B, ABTB1, S100A9, GCM1, TREM1, CTDSP1, KIT, ATG4B, PGD, PHC2, DEDD, INO80B, BASP1, CCNJL, LMAN2, TNFRSF1B, PADI2, DIAPH1, S100A11, IQSEC1, KLHL21, HLA-F, ADAMTSL4, CXCR1, TAPBP, RNPEP, ARID5A, ADAR, SLC6A6, TUBA4A, NAGK, NBEAL2, MGAT1, DTNBP1, CAPG, TRANK1, GRK6, PTAFR, LAPTM5, GPSM3, HK3, SLC5A6, SYTL1, BCL6, GAK, ARHGEF11, KIAA0319L, GPX3, SRA1, RGS14, RNF19B, LGR6, STK10, TMEM127, CSF1R, INPP5D, FAM193B, RPS6KA1, SLC9A1, ECE1, HDLBP, ANO10, FLOT1, MAP7D1, CSF3R, PRKCD, SMAP2, SQSTM1, RAB24, WDTC1, PLOD1, TAGLN2, LST1, SLC26A8, DOK3, IGF2R, ROPN1L, AIF1, TKT, ABHD5, MXD3, MYO7B, PPP1R10, PRKCZ, BAP1, NCSTN, PSRC1, PEF1, SH3RF3, NDUFS2, RHOB, ZNF672, LEMD2, STK40, AGPAT1, KLHDC8B, HLA-G, CDC42EP3, TAF12, GATAD2B, IRF1, PADI4, HPSE, MTMR14, NFYC, S100A6, CNPY3, DYSF, TFEB, ADAM19, CTNNBIP1, GNLY, PDLIM7, STX11, STK11IP, CD74, ARPC4, DEF6, DUSP1, SLC36A1, TENT5A, FGR, CHST2, CDA, CHIC2, SHISA5, RGL2, TMEM115, IL1RN, LMO4, GALNT2, KLHL18, HPCAL1, PMF1, SLC27A3, AGTRAP, HLA-E

Column: Table_3.XLSX-Sheet1-RHOH
Caption: (n = 140, Supplementary Table 2), hypermethylated and downregulated gene group (n = 18, **Supplementary Table 3**)  Click here for additional data file
Genes (17): CACNA1E, ZNF366, FBXO9, TENT5C, SIL1, TRAK2, FCRL2, DIS3L2, EPHX4, LYRM7, EBF1, SCTR, FCRL5, NPPB, MEGF6, CAMK4, MATN1

Column: Table_2.XLSX-Sheet1-IQSEC1
Caption: 237 overlapped genes to four groups: hypermethylated and upregulated gene group (n = 140, **Supplementary Table 2**)  Click here for additional data file
Genes (136): DTNBP1, PPM1M, PDLIM7, HPCAL1, NCF2, ACP6, HPSE, PADI4, KIAA0319L, KIAA0232, ADAM19, SLC9A1, ARHGAP26, MYD88, UBXN11, GALNT2, GNG5, TNFRSF9, RIPK1, S100A11, MYO7B, LMO4, SYTL3, SLC6A6, NDUFS2, FLOT1, PRKCZ, DYSF, TFEB, GATAD2B, DDX41, SEMA4A, CTNNBIP1, HLA-E, RGL2, GNLY, STK40, BCL6, DOK3, CSF1R, TNFRSF1B, ADAR, ATG4B, KDM1B, SLC49A4, ABHD5, GAK, CCNJL, BASP1, TBC1D14, IRF1, DEDD, TAPBP, SQSTM1, PHC2, RGS14, CSF3R, AGPAT1, TAGLN2, ARAP3, HDLBP, CTDSP1, UBR4, TRANK1, ANO10, FAM53C, TRIM62, CCDC17, INPP5D, SLC11A1, DGKG, ARID5A, WDTC1, MTMR14, SH3RF3, KLHL21, STK10, LAPTM5, DIAPH1, SH3TC1, TBC1D1, PLXND1, ACAP3, PMF1, ZDHHC18, NCOA1, TAF12, PBXIP1, SKIC2, IGF2R, HLA-F, PPP1R10, MGAT1, NEU1, SLC22A1, ATG7, ATP6V0B, TREM1, GNAI2, CPT2, NFYC, HK3, ADAMTSL4, FGR, SLC26A8, MAML3, PTAFR, MAP7D1, KCNAB2, GPSM3, ZBTB7B, HLA-B, ZNF672, H6PD, ARHGEF2, ARG1, GPX3, ARHGEF11, FAM193B, ABTB1, RNF19B, CHST2, GPATCH3, CSRNP1, GRK6, IL1RN, NCSTN, RERE, STX11, TMEM115, S100A4, ECE1, CDC42EP3, JARID2, HLA-G, LMAN2

Column: Table_1.XLSX-Sheet_1-ZBTB7B
Caption: we cross-linked DMGs and DEGs to determine 237 differentially methylation-driven genes (Figure 2B and **Supplementary Table 1**)  Click here for additional data file
Genes (233): MYO7B, LMAN2, HK3, KLHL18, DDX41, PLXND1, SLC22A1, CACNA1E, SPINK2, MTX1, CHST2, ACP6, SH3RF3, PRKCD, EFHD2, DIS3L2, GNLY, ARG1, NBEAL2, IRF1, SEMA4A, ZBTB48, SH3TC1, ARID5A, BAP1, TNFRSF9, KLHDC8B, LEMD2, S100A6, PADI4, HDLBP, TUBB2A, GNG5, HPSE, CDC42EP3, RGS14, GNAI2, SHISA5, SH3BGRL3, ARHGEF11, LMO4, MAD2L2, SIL1, DIAPH1, MAP7D1, STK40, JARID2, TMEM115, DUSP1, TAF12, SH3BP5L, CDA, CLCN2, BCL6, TBC1D1, MXD3, GATAD2B, MYD88, NEU1, RPS6KA1, ARHGAP26, SLC5A6, ZNF366, CAMK4, GCM1, ROPN1L, RNPEP, TENT5C, ECE1, MTMR14, GALNT2, RHOH, CTDSP1, POLN, PPP1R10, SLC9A1, ADAM19, SLC11A1, FCRL5, ARAP3, DYSF, H1-10, CSRNP1, RERE, MTF1, TAPBP, FAM193B, HLA-F, IQSEC1, ABTB1, LST1, LYRM7, SLC36A1, PBXIP1, ELAPOR1, DEDD, INPP5D, ATG4B, KIAA0232, ARPC4, ACAP3, TRAK2, DTNBP1, CD14, SYTL3, INO80B, SLC26A8, FOSL2, PDLIM7, FBXO9, PEF1, MGAT1, NPPC, H6PD, VPS72, SYTL1, EBF1, PFKFB4, STX11, PPM1M, MATN1, HCLS1, S100A4, CSF3R, KLHL21, IGF2R, SLC27A3, PSRC1, ARHGEF2, KIT, PLOD1, SQSTM1, FCRL2, DOK3, HLA-B, AIF1, CXCR1, ZNF672, PGD, GPX3, NAGK, MAML3, KDM1B, TFEB, CD74, HPCAL1, S100A11, CPT2, RNF19B, TENT5A, SLC49A4, DGKG, GRK6, NCOA1, KCNAB2, H4C13, SLC6A6, RGL2, PRKCZ, FLOT1, SLC16A10, SKIC2, RIPK1, NPPB, UBXN11, AGPAT1, COX17, PSD4, DEF6, PHC2, S100A9, HLA-E, FCER1G, UBR4, TRIM62, LGR6, CSF1R, CCNJL, NCF2, PMF1, AMPD2, SRA1, CHIC2, HLA-G, KIAA0319L, ATP6V0B, FGR, YIPF3, FAM53C, ATG7, NCSTN, SCTR, NDUFS2, TREM1, ANO10, WDTC1, HAVCR2, RAB24, CNPY3, ZDHHC18, GPSM3, AGTRAP, PTAFR, MAPKAPK3, KIAA0040, TUBA4A, LAPTM5, TMEM127, MEGF6, PADI2, TBC1D14, GAK, TKT, RHOB, NFYC, STK10, CCDC17, CAPG, IL1RN, ADAMTSL4, HLA-C, SMAP2, CTNNBIP1, TAGLN2, EPHX4, BASP1, TNFRSF1B, STK11IP, TRANK1, ADAR, ABHD5, SLC25A20, GPATCH3
